Paper: PMC10547261
Source: Rummagene, which extracts columns of genes from supplementary tables. Genes are given as human symbols even where the study used another organism, and not in the table's order.

Column: Supplemental_Tables.xlsx-Supplemental_Table_S9-Unnamed_4
Caption: consensus sequencing (PacBio HiFi) for 10 geographically distant female Chinese indicine cattle (Fig. 1A; **Supplemental Table S1**)
Genes (207): AADACL4, ABCA6, ABCB8, ABHD16A, ACAN, ADAMTS13, ADARB2, ADGRE1, ADIPOQ, AHNAK, ALMS1, ANAPC2, ANKFY1, AP2A2, APOA1, ASAP1, ATL2, ATP2B2, AXIN2, BCAN, BDP1, BIVM, BRCA2, CACNA1I, CBLIF, CCDC9B, CD300A, CEMIP2, CFAP43, CFHR5, CNGB1, COBLL1, COL18A1, COL4A1, COL5A1, COX6A1, CPLX1, CREBL2, CRNN, CROCC2, CSMD1, CYLC2, DAAM2, DEF6, DIAPH3, DMKN, DNAH3, DNAL1, DOCK2, DOP1A, DOT1L, DPYD, DSPP, EFCAB5, EIF4G3, EPB41L4A, F10, F5, FAM221B, FGA, FGFRL1, FLOT1, FMN2, FMNL1, FSCB, GALR2, GBP4, GLB1L3, GOLGA3, HEATR4, HRC, HSPA1A, HSPA4L, HSPG2, IKBKB, KAT2B, KHDC3L, KIAA1217, KIF6, KLHL30, KLRF2, KMT2D, KRT16, KRT9, KRTAP9-1, LAMA1, LCAT, LMTK3, MADD, MAP6, MAST4, MFN1, MGST3, MIF, MKI67, MOCOS, MUC1, MUC16, MUC20, MUC6, MUCL1, MYBBP1A, MYCBP2, NANOS3, NEFH, NEFM, NEIL3, NLRP1, NLRP13, NMS, NOTCH1, NSMF, OR11L1, OR2I1, OR2T29, OR5M11, OVCH1, PAK1IP1, PCLO, PCNX3, PCYOX1L, PEG3, PHGR1, PLD1, PLIN4, PLXNA1, PPP1R15A, PRAM1, PRDM9, PTGIS, PTK2B, PTPRC, PTPRF, PTPRH, PTPRQ, QRICH2, RAB44, RBM12, RIPK4, RP1L1, RPS6KB1, RPTN, RRBP1, RTP4, SARAF, SBSN, SCFD1, SDR42E2, SIRPB1, SKA1, SLC22A11, SLC22A23, SLC24A1, SLC4A3, SLC66A1, SMPD2, SNRPD3, SPSB2, SQSTM1, SRRM5, STK24, STX3, TAP2, TAS2R42, TBC1D22A, TDRD1, TDRD12, TEP1, TESC, TFIP11, TK1, TMC6, TMEM184A, TOMM20, TP53I13, TPD52L1, TPO, TPSB2, TRAM2, TRIM40, TRIOBP, TRPM5, TSPEAR, TTC16, TTLL8, UBR4, UEVLD, UNC13A, UNC5C, USP35, USP40, UTRN, UVSSA, VPS9D1, VSIG10L, WBP2NL, WDR83OS, WHRN, ZAN, ZFAND2A, ZNF37A, ZNF470, ZNF524, ZNF606, ZNF839, ZSCAN12, ZSWIM2

Column: Supplemental_Tables.xlsx-Supplemental_Table_S9-Unnamed_8
Caption: consensus sequencing (PacBio HiFi) for 10 geographically distant female Chinese indicine cattle (Fig. 1A; **Supplemental Table S1**)
Genes (204): AADACL4, ABCA6, ABCB8, ABHD16A, ACAN, ADAMTS13, ADARB2, ADGRE1, ADIPOQ, AHNAK, ALMS1, ANAPC2, ANKFY1, AP2A2, APOA1, ASAP1, ATL2, ATP2B2, AXIN2, BCAN, BDP1, BIVM, BRCA2, CACNA1I, CBLIF, CCDC9B, CD300A, CEMIP2, CFAP43, CFHR5, CNGB1, COBLL1, COL18A1, COL4A1, COL5A1, COX6A1, CPLX1, CREBL2, CRNN, CROCC2, CSMD1, CYLC2, DAAM2, DEF6, DIAPH3, DMKN, DNAH3, DNAL1, DOCK2, DOP1A, DOT1L, DPYD, DSPP, EFCAB5, EIF4G3, EPB41L4A, F10, F5, FAM221B, FGA, FGFRL1, FLOT1, FMN2, FMNL1, FSCB, GALR2, GBP4, GLB1L3, GOLGA3, HEATR4, HRC, HSPA1A, HSPA4L, HSPG2, IKBKB, KAT2B, KHDC3L, KIAA1217, KIF6, KLHL30, KLRF2, KMT2D, KRT16, KRT9, KRTAP9-1, LAMA1, LCAT, LMTK3, MADD, MAP6, MAST4, MFN1, MGST3, MIF, MKI67, MOCOS, MUC1, MUC16, MUC20, MUC6, MUCL1, MYBBP1A, MYCBP2, NANOS3, NEFH, NEFM, NEIL3, NLRP1, NLRP13, NMS, NOTCH1, NSMF, OR2I1, OR2T29, OR5M11, OVCH1, PAK1IP1, PCLO, PCNX3, PCYOX1L, PEG3, PHGR1, PLD1, PLIN4, PLXNA1, PPP1R15A, PRAM1, PRDM9, PTGIS, PTK2B, PTPRC, PTPRF, PTPRH, PTPRQ, QRICH2, RAB44, RBM12, RIPK4, RP1L1, RPS6KB1, RPTN, RRBP1, RTP4, SARAF, SBSN, SCFD1, SDR42E2, SIRPB1, SKA1, SLC22A11, SLC22A23, SLC24A1, SLC4A3, SLC66A1, SMPD2, SNRPD3, SPSB2, SQSTM1, SRRM5, STK24, STX3, TAP2, TAS2R42, TBC1D22A, TDRD12, TEP1, TESC, TFIP11, TK1, TMC6, TMEM184A, TOMM20, TP53I13, TPD52L1, TPO, TPSB2, TRAM2, TRIM40, TRIOBP, TRPM5, TSPEAR, TTC16, TTLL8, UBR4, UEVLD, UNC13A, UNC5C, USP35, USP40, UTRN, UVSSA, VPS9D1, VSIG10L, WBP2NL, WDR83OS, WHRN, ZAN, ZFAND2A, ZNF37A, ZNF470, ZNF524, ZNF839, ZSCAN12, ZSWIM2

Column: Supplemental_Tables.xlsx-Supplemental_Table_S18-Unnamed_9
Caption: consensus sequencing (PacBio HiFi) for 10 geographically distant female Chinese indicine cattle (Fig. 1A; **Supplemental Table S1**)
Genes (583): AATF, ABCA1, ABCA2, ABCA5, ABCA6, ABCA7, ABCB8, ABCG1, ABHD2, ABHD4, ABRAXAS2, ACBD5, ACSL6, ACSS2, ADAM17, ADCY7, ADGRE3, ADGRG5, AFDN, AFF1, AFF3, AHNAK, AKAP9, ALDH4A1, ALDH5A1, ALMS1, ALPL, AMN1, AMZ2, ANGEL1, ANKRD16, ANKRD44, ANKZF1, ANO6, AP1AR, APMAP, APOL3, AQP3, ARFGAP3, ARHGAP26, ARHGEF10L, ARID1B, ARMC10, ARRB1, ARRDC3, ARSG, ARV1, ASAP1, ASNSD1, ASXL1, ATE1, ATG13, ATG16L1, ATP2A3, ATP4B, ATP8A1, ATXN3, AVEN, B4GALT5, BRD3, BRF1, BTBD8, BTN3A3, C1GALT1, C8G, CALD1, CALHM2, CALM1, CAMK1D, CAPZA1, CARD9, CASP7, CAST, CCDC106, CCDC125, CCDC186, CCDC50, CCDC57, CCDC82, CCDC88C, CCHCR1, CCR6, CD101, CD14, CD151, CD1D, CD200R1L, CD2AP, CD300LB, CD300LF, CD38, CD58, CDC14A, CDC42SE2, CDH2, CDH23, CDK12, CDK5RAP2, CDK5RAP3, CEBPZOS, CENPV, CEP68, CGGBP1, CHAMP1, CHD2, CHML, CHORDC1, CHST15, CIAO1, CLASP2, CLEC4A, CMTR2, CNP, COMMD5, COX15, CPNE3, CPT1A, CR2, CREG1, CRELD2, CRYBG1, CSF1R, CSF2RB, CSNK1G1, CSRP1, CTSC, CWF19L2, CYBA, CYP4V2, DAGLB, DAPK2, DCTN5, DDX6, DEFB1, DENND11, DGKQ, DHRS4, DIDO1, DNAJC10, DNAJC13, DNAJC24, DOCK8, DOP1B, DPP8, DPYD, DST, ECHDC1, ECHDC3, EDC3, EFR3A, EIF2AK2, EIF2AK4, EIF3F, ELOA, EMB, EML4, EMP1, ENOPH1, ENPP2, ENTPD4, EOGT, EPB41L1, EPG5, EPSTI1, ERAP1, ERAP2, ERGIC1, ERMARD, ESF1, ETNK1, EXOC4, F13A1, F5, FAM168B, FAM184B, FAU, FBXW2, FBXW8, FCAR, FCGR2B, FCHO1, FCMR, FDXR, FGD4, FLNB, FNBP1, FOXK1, FOXP1, FUCA2, FUOM, FYCO1, FYN, G3BP1, GALNT3, GALNT6, GBP5, GCFC2, GHDC, GID4, GIMAP8, GLB1, GNG2, GNS, GPATCH3, GPCPD1, GPRIN3, GRB2, GRINA, GRK3, GSDMB, GSE1, GSTP1, GTF2A1, GUSB, GZMM, HACD4, HACL1, HAP1, HCLS1, HDHD5, HEATR6, HEG1, HELZ, HEXA, HIBADH, HMGXB3, HNMT, HNRNPC, HNRNPU, HOOK3, HP, HRH2, HTT, IAH1, ICOSLG, IFIT3, IFITM10, IFNAR2, IGF2R, IL16, IL32, IMPA1, IPCEF1, IPMK, ITGA6, ITGAX, ITGB1, ITM2C, KCNN4, KDM5A, KIAA0930, KIDINS220, KIF13A, KLRK1, LBR, LCOR, LCP2, LDLRAP1, LGALSL, LHPP, LIMK2, LIPA, LNPEP, LPCAT1, LRATD2, LRBA, LRRC20, LRRC40, LRRC61, LRRC8A, LRRFIP1, LYST, MACF1, MALT1, MAN2A1, MANBA, MAP3K2, MAPKAP1, MCM3, MCM4, MCMBP, MDM2, MDM4, MDN1, ME2, MEGF9, MFSD11, MGAT4A, MGRN1, MIMS2, MKI67, MNT, MRM2, MRPS26, MSI2, MTDH, MTHFS, MTURN, MX1, MX2, MXI1, MYADM, MYBPH, NABP1, NAGA, NAIP, NAXD, NCEH1, NFAT5, NIBAN2, NIBAN3, NICN1, NIN, NLRP1, NR2C2, NUDT7, NUP210, NUP214, NVL, OGFRL1, OSBPL8, OTUD3, P2RY8, PAFAH2, PAG1, PAICS, PALS1, PAPSS2, PARP14, PARP8, PARP9, PARVB, PAX5, PBX2, PCMTD2, PDCD11, PDCD6IP, PDE4DIP, PDLIM2, PDPK1, PDXK, PEAK1, PELI1, PFKFB4, PGA5, PHACTR2, PHC3, PHF20L1, PIK3C3, PINK1, PIP5K1C, PITRM1, PLAGL1, PLRG1, PNPLA7, PNRC2, POLG, POLI, POLR2C, POLR2D, PPP1R16B, PPP1R3B, PPP1R3D, PRCP, PRKAR2A, PRKCB, PRKDC, PRPF18, PSAT1, PSD4, PSEN2, PSMC1, PTCD1, PTCD3, PTEN, PTGR1, PTGR3, PTPN1, PTPN23, PTPN5, PTPRC, PTPRE, PURB, QSER1, QSOX2, RAB11FIP1, RAB11FIP4, RAB2A, RAB31, RAD21, RALA, RALB, RALBP1, RALGAPB, RAMAC, RAN, RAP1GAP2, RARB, RBBP5, RBM43, RBM4B, RCAN3, RCOR1, RDX, RFC1, RGS18, RIGI, RILPL2, RIOK3, RNASEH2A, RNASET2, RNF125, RNF144A, RNF144B, RNF150, RPL35A, RPL7A, RPP14, RPS6KA2, RUBCNL, S1PR1, SAMD9, SCARB2, SCO1, SDCBP, SDSL, SEC16A, SEC24D, SEL1L, SELENOT, SELENOW, SERINC5, SERPINB6, SETD3, SETX, SFMBT2, SFXN3, SH3BP2, SH3YL1, SIAH2, SIGLEC5, SIK3, SIN3B, SLC12A7, SLC25A36, SLC27A1, SLC2A9, SLC35F6, SLC38A1, SLC39A11, SLC39A6, SLC49A3, SLC52A2, SLC6A6, SLC7A1, SLC7A5, SLC7A7, SLC8B1, SLK, SLX9, SMIM10L1, SMIM15, SNRNP200, SNTB1, SORL1, SP140, SPG21, SSR1, ST3GAL1, ST6GAL1, STAMBP, STEAP4, STK24, STOML1, STX11, STYX, SUCLG2, SUN2, SYNE1, SYNE3, TAC3, TAP2, TARM1, TBCC, TBCD, TBL3, TBXA2R, TCIRG1, TCOF1, TECPR1, TEP1, TET3, TEX10, TFAM, TFDP2, TFIP11, TGFA, THAP12, TIFA, TLR2, TMBIM1, TMC6, TMEM106B, TMEM123, TMEM131L, TMEM229B, TMEM245, TMEM69, TMEM87B, TMEM97, TMF1, TMX3, TMX4, TNFAIP2, TNFAIP3, TNS3, TPM4, TPMT, TPRG1L, TRAF5, TRAPPC10, TRAPPC12, TRAPPC9, TRIM4, TRIM56, TRNT1, TSC1, TSPAN32, TSPOAP1, TTC3, TTC38, TTC9C, TTLL1, TTPAL, TXNIP, UBA2, UBA7, UBD, UBE2O, UBE2W, UBE3B, UBE4B, UBR4, UBR7, UCK1, UGGT1, ULK3, UNG, UPP1, UROS, USP24, UTP6, UTRN, UVSSA, VARS2, VCAN, VMA22, VPREB3, VPS13B, VPS13D, VPS35L, VSTM1, WASHC1, WDR19, WDR37, WDR59, WDR75, WDR76, WDR91, XDH, YWHAB, ZAP70, ZBED4, ZBP1, ZBTB40, ZC3H3, ZFP28, ZMYND8, ZNF146, ZNF557, ZNF614, ZNF740, ZWINT

Column: Supplemental_Tables.xlsx-Supplemental_Table_S19-Unnamed_2
Caption: consensus sequencing (PacBio HiFi) for 10 geographically distant female Chinese indicine cattle (Fig. 1A; **Supplemental Table S1**)
Genes (82): ACAN, ALKAL2, AMT, ANKRD16, ANKRD55, ANXA8L1, ARRDC2, ASNSD1, ATP6V0C, B2M, BRINP1, CDH2, CDH20, CEMIP, CENPN, CHID1, CLEC1A, CLEC4E, CLEC7A, CLP1, CNBP, COL11A2, CRKL, DCSTAMP, DDT, DPM1, DROSHA, DSCC1, EIF2AK4, FAM171A1, FAM3C, FBXO5, GPR68, HAGHL, HMGN4, HRCT1, HSPA5, HSPB1, IPO4, JAGN1, KCNG1, KRR1, LGALS4, LSM11, MMP24OS, MX1, MX2, NHERF1, NPDC1, NUP210L, PCDH1, PCSK6, PDZRN3, PIGR, POLE2, PPP2R5B, PRSS57, PSMB9, PTGR3, PTPN5, RAMAC, RBAK, RPL7A, SERPINB2, SLC2A3, SLC37A4, SPIRE2, SPMAP2, SRD5A1, SRMS, TCAF2, TLR8, TMEM132A, TMEM186, TMEM41B, TOGARAM2, TTLL1, UROS, VTI1B, WDR19, WSCD1, YWHAE
